Source: Rummagene, which extracts columns of genes from supplementary tables. Genes are given as human symbols even where the study used another organism, and not in the table's order.

Genes (27): ABR ANKRD13B ATP1B3 BMF CDH23 EML2 FOXL2NB FUOM KIAA1755 MAPRE2 MRRF MSI2 MYEOV NBR1 NSMF SEMA4G SHFL SLC16A7 SMOC2 SNX25 SOCS3 TEPSIN TPK1 UBTD1 UNKL USHBP1 USP14
Column: ehp-127-057011.nxml--Unnamed_4
Caption: arsenic–associated CpGs. This meta-analysis identified 41 CpGs passing the Bonferroni threshold (p<1.3×10−7) (Figure 6; **Table 4**)  CpGs Associated with log2-transformed urinary arsenic (p<1.3×10−7) from meta-analysis of HEALS (n=396) and BEST (n=400)ABRSEMA4GC19orf66EFNA1SQSTM1EML2UNKLMYEOVSPSB1TBC1D24GINS3ERC2CD37FAM110DTMEM105RNF144ADAND5B3GALT5NELFFRMD4APTH2RFCER2ITGB1USHBP1LCN8FAIM2CYP27B1SOX1HIST1H1AMINOS-NBL1SEMA5BKRT36MFAP2PRDM16MBNL2HIST1H2AHSRSF10ZNF267

Genes (36): ABR B3GALT5 CD37 CYP27B1 DAND5 EFNA1 EML2 ERC2 FAIM2 FAM110D FCER2 FRMD4A GINS3 H1-1 H2AC12 ITGB1 KRT36 LCN8 MBNL2 MFAP2 MYEOV NSMF PRDM16 PTH2R RNF144A SEMA4G SEMA5B SHFL SOX1 SPSB1 SQSTM1 SRSF10 TBC1D24 UNKL USHBP1 ZNF267
Column: ehp-127-057011.nxml--Nearest_gene

Paper: PMC6791539
